Gene lists read by software from the paper's tables and supplementary files (Rummagene). Names were converted to human gene symbols, whatever the organism studied; row order is not kept.

Genes (7): CCND1 CCND2 CCND3 CDK4 CDK6 CDKN2A MYF5
Column: v1.xml--Antibodies_Utilized_in_Immunohistochemical_Analysis

Paper: PMC6158019
